Paper: PMC3914284
Source: Rummagene, which extracts columns of genes from supplementary tables. Genes are given as human symbols even where the study used another organism, and not in the table's order.

Column: BMRI2014-145243.pdf-7-Feature
Genes (8): NEIL1, SLC7A8, IFT81, CDC37L1, GIPC2, CTDSPL, RRAS2, SSBP2

Column: BMRI2014-145243.pdf-7-Feature_1
Genes (9): PARD3, PER3, CYP4F3, PPP2R3A, ACOT9, ACADL, MTUS1, FZD10, NEIL1

Column: BMRI2014-145243.pdf-10-u_i_top-means
Genes (16): RRAS2, ID4, IFT81, NEIL1, CDC37L1, GPRIN2, ALOX12, NCAPH, IFI16, SLC7A8, MMP1, FOXO1, NRP2, SSBP2, MTUS1, ZSCAN18
